Paper: PMC5035930
Gene lists read by software from the paper's tables and supplementary files (Rummagene). Names were converted to human gene symbols, whatever the organism studied; row order is not kept.

Column: srep34232-s2.xls-Sheet1-Symbol
Caption: Supplementary Dataset S1
Genes (36): ADGRG4, ANGPTL5, ANOS1, BRAT1, BRD3, CDK13, CEP290, DDX52, DKC1, DMD, EIF4G3, FER1L6, GPATCH8, GPC3, IFT81, ITGB4, LONRF3, NLRP4, NPAT, OPHN1, PATJ, PCK1, PHEX, PRPF39, PSG4, PWWP3B, RLIM, SCAF11, SLC6A18, STK17A, TLDC2, TOP2A, TRIP11, UGT2B28, ZCCHC13, ZNF816
